Paper: PMC8318475
Gene lists read by software from the paper's tables and supplementary files (Rummagene). Names were converted to human gene symbols, whatever the organism studied; row order is not kept.

Column: EHF2-8-2698-s001.docx-2-Gene
Caption: significant lung disease. Additional inclusion and exclusion criteria are listed in the Supporting Information, **Data S1**  Data S1. Supplemental Materials. Figure S1. Factor 3 Protein Loadings. Principal component analysis identified 235 proteins that loaded predominately onto Factor 3 after varimax rotation. As in the figure, most proteins correlated positively (loading ≥0.4) with Factor 3. 171 of these proteins localized to the mitochondria, as determined by biologic pathway enrichment analysis, suggesting that Factor 3 largely represents mitochondrial properties. Figure S2. Distribution of Factor 3 score by group. Participants with HFpEF had significantly lower Factor 3 scores compared to both Healthy and HTN participants. Pathway analysis of the proteins that load onto Factor 3 demonstrate significant mitochondrial localization (171 of the 235 proteins, FDR = 1.72e10−129) and enrichment in biologic pathways related to metabolic processes (FDR = 3.32e10−75) and energy production (FDR = 4.12e10−71). Data are presented as mean with 95% confidence intervals. ANOVA was used for the overall comparison, with post‐hoc intergroup comparisons performed with Bonferroni correction. * adjusted P < 0.05, ** adjusted P≤0.01, *** adjusted P≤0.001. Figure S3. Association between Factor 3 score and Peak VO2, indexed to leg lean mass. Linear regression identified a significant association between Factor 3 score and Peak VO2, leg lean (beta coefficient = 16.4 [95% CI 7.7–25.1], P = 0.001). Factor 3 explained 33% of the variance in Peak VO2, leg lean. Table S1. Demographics of participants (n = 34) who underwent the muscle biopsy procedure. Table S2. – Electron Microscopy Quantification of Mitochondrial Content and Morphologic Features and Citrate Synthase Activity. Table S3. Proteins with either a doubling or halving (abs log2 FC>1) of relative levels in the skeletal muscle of HFpEF vs. HTN participants. Table S4. GeneOntology processes associated with the proteins with significantly different relative levels (abs log2FC > 1 and P < 0.05) between HFpEF and HTN participants. Table S5. Top 10 biologic processes associated with all muscle proteins that demonstrated significantly different concentrations (P < 0.05) between HFpEF and Healthy participants. Table S6. Proteins with either a doubling or halving of relative levels (abs log2 FC>1) in the skeletal muscle of HFpEF vs. Healthy participants. Table S7. Principal Component Analysis Factors and Proteomic Variance Explained after Orthogonal Rotation  Click here for additional data file
Genes (36): ALDH3A2 ALDH6A1 ANK1 BAG1 BDH1 BID CD59 COPG1 DNAJC19 HSPA1L HTATSF1 ITGB3 LRRC40 MIMS1 MTX1 NDUFAF2 NDUFB7 NDUFS3 NFIC OXCT1 P4HA1 PROC RAB3GAP2 RHAG ROMO1 SH3PXD2B STAT1 TATDN1 THBS1 TIMM8B TRIM4 TTC38 TUBB6 TXNDC5 UBR3 ZNF197

Column: EHF2-8-2698-s001.docx-5-Gene
Genes (35): ALDH1A2 C4B CARHSP1 CC2D1B CD59 CD99 CENPF CEP250 CEP68 COPG1 CTNNA1 HDDC3 HTATSF1 JUP LAMA5 LBP LRRC40 LYPLAL1 MACF1 MRPS10 MTX1 MUL1 MYBPH MYH15 NDUFB7 NFIC P4HA1 PARPBP PPIF SPAG7 TMEM59 TOLLIP TRIM4 TUBB6 ZYG11B
